Paper: PMC6601137
Gene lists read by software from the paper's tables and supplementary files (Rummagene). Names were converted to human gene symbols, whatever the organism studied; row order is not kept.

Column: etm-18-02-1235.nxml--Gene
Caption: fibrosis (36). Additional information on the top six novel hub genes is listed in **Table I**  Extended information on the function of the top 6 hub genesTP53ITGB2FN1FOSC3AR1EGR1
Genes (6): C3AR1 EGR1 FN1 FOS ITGB2 TP53
